Source: Rummagene, which extracts columns of genes from supplementary tables. Genes are given as human symbols even where the study used another organism, and not in the table's order.

Genes (31): CCL5 CCL7 CCR4 CD80 CEBPB CSF2 CSF3 CTLA4 CXCR3 FOS GATA3 ICOS IFNA1 IFNB1 IFNG IGSF6 IL18 IL18R1 IL1A IL1R1 IL2RA IL6 IL7 LAG3 PTGS2 SOCS1 SPP1 TLR10 TLR3 TLR5 TNFSF4
Column: v1.xml-Table_II-Functional_group

Genes (6): CD86 CXCL10 EIF2AK2 FASLG IL5 TLR7
Column: v1.xml-Table_II-Genes

Genes (35): CCL2 CCL7 CD180 CD40LG CLEC4E CSF2 CXCL8 ELK1 HAVCR2 IL10 IL12B IL12RB2 IL13 IL1R2 IL23A INHBA IRAK2 IRF1 IRF4 JUN LTA MAP4K4 NFKB1 RIPK2 SIGIRR SOCS2 STAT4 TBX21 TLR1 TLR5 TLR8 TNF TNFRSF8 TNFRSF9 UBE2V1
Column: v1.xml-Table_III-M_tb-induced_genesnot_altered_by_DEPpre-stimulation_relative_to_M_tb

Genes (47): CCL2 CCL5 CCR4 CD180 CD40LG CD86 CEBPB CSF3 CTLA4 CXCL8 CXCR3 ELK1 FOS GATA3 ICOS IFNA1 IGSF6 IL10 IL13 IL18 IL1A IL23A IL5 IL6 IL7 IRAK2 IRF1 JUN LTA MAP4K4 NFKB1 PTGS2 RIPK2 SENP6 SIGIRR SOCS1 SOCS2 STAT4 TLR1 TLR10 TLR4 TLR5 TLR7 TLR8 TNFRSF8 TNFSF4 UBE2V1
Column: v1.xml-Table_III-M_tb-induced_genesnot_altered_by_LPSpre-stimulation_relative_to_M_tb

Paper: PMC3293992
